Paper: PMC8254789
Gene lists read by software from the paper's tables and supplementary files (Rummagene). Names were converted to human gene symbols, whatever the organism studied; row order is not kept.

Column: NIHMS1694740-supplement-Supplementary_Tables.xlsx-Supplementary_Table_2-TFname
Caption: 44,729 peaks with greater accessibility in neurons than progenitors (neuron peaks; FDR < 0.05; **Supplementary Table 1**)
Genes (195): FOXF2, CDX1, EMX1, POU3F1, ZNF354C, NEUROG2, RORA, TFE3, PRRX1, MAFF, MYBL1, TEF, SOX21, RUNX3, ERG, TGIF1, MNX1, GLIS2, MEF2A, VSX1, ETV4, POU6F1, HOXB13, ZNF263, EGR1, MLX, RUNX2, NFYA, VAX1, GBX2, FOXC2, NFKB2, ETV1, HOXB2, LHX6, DLX6, PKNOX1, NKX6-2, PAX4, FOXA1, DUXA, REL, TEAD3, BSX, ETS1, FOSL1, ISX, TFAP2C, ERF, GBX1, POU4F1, IRF7, POU5F1B, LMX1A, GATA5, TFAP4, BATF3, JDP2, BARX1, HINFP, ELF4, EMX2, VSX2, POU1F1, LBX2, FOXC1, TBX21, SP2, OLIG2, NHLH1, MEF2B, POU3F3, HOXD12, KLF5, ONECUT2, HOXD11, ALX3, MYF6, ONECUT3, ESX1, MSC, POU6F2, TGIF2, EOMES, JUND, CUX2, PKNOX2, HMBOX1, ZNF410, HLF, TBR1, BARHL2, ISL2, NKX6-1, TFAP2B, PHOX2A, FOXP1, GLI2, HOXA2, UNCX, LMX1B, MEOX2, LHX2, MIXL1, LHX9, GATA2, FOS, NFE2, MEF2D, NRF1, GSC, HESX1, ETV2, CEBPE, EN1, CDX2, NKX3-2, HNF4G, PITX3, JUNB, RELA, ELK4, ONECUT1, NOTO, GSC2, EBF1, CEBPD, POU4F3, GSX1, BHLHE23, PBX1, EHF, CUX1, FOXG1, HNF1B, GSX2, EVX1, MLXIPL, YY1, POU3F2, FOXD1, ETV5, MEOX1, MEF2C, EGR2, EN2, OLIG1, KLF13, MSX1, SHOX, ELK1, LBX1, POU2F1, HOXC13, CEBPA, DUX4, RAX2, NR2F1, ELF1, PAX7, PAX3, POU4F2, NKX2-3, E2F4, NR4A2, FOXB1, ZBTB18, RAX, POU3F4, HES7, HES5, HOXD13, HOXC12, HOXC11, SP1, CEBPG, TBP, PDX1, VENTX, SPDEF, NFIL3, MAFK, MSX2, NFYB, FLI1, FOXI1, VAX2, HNF1A, DBP, HOXA10, HOXC10, CENPB, BHLHE22, PROP1, HOXA13

Column: NIHMS1694740-supplement-Supplementary_Tables.xlsx-Supplementary_Table_4-eGene
Caption: 44,729 peaks with greater accessibility in neurons than progenitors (neuron peaks; FDR < 0.05; **Supplementary Table 1**)
Genes (743): LOC124902694, CCDC152, MTHFD2, LOC441239, ZNF514, MROH6, ZSWIM2, FZD7, MFGE8, ZNF493, SHISA8, GUF1, ZNF257, SH3TC2, GLIPR2, ANO5, RPGRIP1, RWDD2B, HLF, ARHGEF17, PPP2R5D, DPP6, DMC1, CLVS1, TMEM200C, RPS11, NSF, PLCH1, TTC23, RMDN1, RNASEL, NMRAL1, CDH13, ID2, ADAMTS1, C1QA, CAV2, MICB, SYNPO2, CDH7, LMCD1, GPR75, AJAP1, RFPL1, NFASC, NDST4, CDK11A, PAQR5, CARNMT1, CALCRL, TMEM116, ONECUT2, EGF, HAS2, PLCG2, CLDN4, GRIN2D, GALNT13, FAM228B, MLIP, ROBO2, CHST9, MAFF, MICALL1, NOXRED1, PLPP3, ALDH1L1, EXOSC7, FAH, LACTB, ODAD1, ADAMTS17, IMMP2L, IL7R, RBM47, MPEG1, FAM90A1, FLRT2, SULF1, NUTM2B, DMRT3, CDS2, CIPC, FAM221A, SLC6A11, SYTL3, KCNH7, EDNRB, CNN2, CPNE9, KYAT3, RPL22L1, TRIOBP, COL24A1, ADAMTS5, ABCC8, INF2, PTPRM, OSBPL1A, GPAT3, CAST, FOXF2, CNTN4, CCIN, SLC7A8, PLK2, DNAJC12, SORCS1, TMEM233, CALB1, SALL1, PALMD, CCDC175, RASSF10, KCNN3, FCER1G, TRIP4, PPARGC1B, NMRK1, KCNIP1, MTHFS, TPD52L1, DECR1, TIMM10, NPNT, MMP14, ZNF521, SYN3, CDK18, PCDH7, SMPDL3B, SLC35F3, DNAJC8, DBP, FBXO7, ZNF334, DGKB, GPR63, PPIC, WIPF3, KANK1, ATP2C2, DCC, ACCS, FGF1, LYN, LY6G5C, SLC43A1, TAS2R31, SERF1A, MYOM1, GRM7, ZNF208, LOXL2, GPNMB, MGMT, ATAD3C, CAPG, VSTM2B, DNAH11, TCIM, TECTB, LDHC, ZNF525, ALDH8A1, CDH22, TRIB3, KRT81, EPHA5, LGI2, VCAN, RAB6C, CCDC74A, SLC9C1, CAPN8, TSPAN1, LYPD6, SLC26A7, BATF2, PPP4R4, CMTM3, DHRS4, DDC, ESRRB, TNFSF18, KLHL29, FAM194C, MIPEP, TSHR, SLCO4C1, RPRM, FBLN2, PLGLB1, NBEAL2, S100A13, SCART1, WBP2NL, DND1, INPP4B, STT3B, HLA-DPA1, C2, NOTCH2NLA, KRTCAP2, XKR5, FBXL8, STIM1, TAS2R46, SCRT2, SIL1, MMRN2, ZMAT4, PDZRN4, FRMPD1, KLF15, SFRP2, KIT, CRISPLD2, RHPN2, LRATD1, EPDR1, FAM43A, DOCK10, SIK1, IGFBP7, PPP1R14C, GPATCH2L, USH2A, ALKAL2, CHN1, GATA2, TAS2R43, SIRT5, ACSS3, CCNA1, PTER, CSNK2A3, TRPM6, CDKN2A, FAM171B, TPM2, TRIM24, NKX2-2, RNF19A, BDH1, KIAA1143, SLC60A1, PDK4, REC8, CHST8, CPT1C, ETFDH, SPINK2, PRR16, LYPD6B, FSTL5, CRH, SRA1, ZFP30, FOXD4L1, NANOS1, PAOX, SSTR1, UCP2, ANG, KIAA0040, DSCAM, P2RY1, SLC26A4, RNF17, DCT, IFIT1, C1QC, SLC7A11, TNFRSF14, POU5F1B, ETV3, FBXO39, XAF1, AK3, ZNF423, CCNP, ARL17B, LGALS1, NWD2, SERPINB9, EPHX4, GADD45B, ABCD4, STAT6, VIPR2, GLIS1, DPY30, UBASH3B, LONRF1, LINGO2, ADH5, PGM2, BMAL1, CNKSR3, SLC24A3, PACRG, CFAP251, TIMP3, CFAP91, PLAU, TTF2, DGKI, ARAP3, ANKRD33B, GABRB2, PABPN1L, FADS3, CRTAC1, TLX3, HS3ST3A1, HAPLN3, MTTP, TMEM70, REST, NPR2, ZSCAN12, LRRIQ1, ITLN2, MRI1, ADAMTS12, GPR180, IGFBPL1, GPR52, CNTNAP5, ACTA2, EML6, PKD2, CYB5A, RTP5, LDHAL6A, PCDH18, LRRC53, B4GALT3, SLC7A2, NRP1, SORBS2, CCN3, CEMIP, GPR88, DNAJA3, NRCAM, SETD9, STX3, ULBP3, SCN9A, LAMC2, GSTM1, FGF14, MAP1LC3C, STK31, SLC6A5, CFAP70, SLC22A15, NAALAD2, CNR1, ITPRIP, MYRFL, MAMSTR, LRRC3, MGAM, CCDC80, TNFRSF1B, TAFA1, KCNAB1, C11orf87, STON2, ZNG1A, ZNG1B, CD9, IAH1, CTXND1, LRIF1, NELL2, NPY1R, POSTN, COG6, SLC2A9, PGAP1, HLA-DPB1, CDCA5, CHAT, PCOLCE, OSBP, LRRC37A, NBEA, DNAJB4, ZNF385C, BRINP3, IL33, EN2, C2orf66, CDH4, FCGBP, SYT1, TBX18, LRRC61, PDE5A, LTBP2, PRIMA1, BDNF, CCL28, SGIP1, CDO1, GALNT9, HSD17B14, TTC27, CDH8, PRSS12, GNG12, JAKMIP1, FABP7, DIRAS3, LAMB3, NFATC4, RASGEF1B, ATIC, SPP1, IRGM, SP140L, ZP3, SDC2, NBPF3, LURAP1, PLOD2, GBP5, TTC23L, TRPM3, PICK1, FOXD2, GALNT18, ENO4, THSD7A, POLR1A, TSPAN12, SLC22A23, DUSP10, KANSL1, CLEC2L, SLCO1A2, PLD5, NAAA, FHIP1A, DPEP1, PRKCE, PIK3R4, CLEC18B, DHRS4L2, SERTM1, GADL1, MTUS1, BCAS1, SLC38A8, GABRP, CCDC170, TAS2R50, ANKRD18A, NPIPB5, EFCAB13, ANKDD1A, RNF175, IMMT, ADAM33, LRFN5, MCTP2, PLCH2, SMIM3, PTH2R, ATP10B, CNTNAP3, ECRG4, ANXA1, TDRD6, CD200, LAT2, SLC6A15, DAB1, NIPSNAP3B, ZFP57, CACNG4, TAS2R13, GPC1, ZFAND2A, GFPT2, FOXD4, TAS2R20, RASGRP3, DBX2, RNASE1, CEP162, LRRCC1, RALGPS2, SHB, EFS, PROCA1, PRR4, SOX30, PYGB, TAS2R9, TNN, LTBP1, HSPA12B, DCLK1, GAB2, ANGPTL1, KCNC2, RGS8, PRH1, BTBD8, C16orf96, TRPM8, UNC5D, HLA-DOA, VWA7, VWA3A, NDNF, RIN2, THY1, DRICH1, IL17RD, NELL1, CD163L1, TAS2R19, KCNQ3, CAVIN4, LAMB4, NPIPA5, SHISA4, PXYLP1, TYW1B, SFRP4, TRPC3, GABRG1, SH3PXD2A, MEIOC, H1-0, GCG, CFAP68, MAPK15, LCLAT1, MTNR1B, FSTL4, IER5L, MUC20, IPCEF1, IFIT5, RNF39, NDUFS2, PPEF2, HPGD, DLGAP1, AHNAK, GTF2H5, ARL17A, RALYL, ABCA1, THNSL2, ASAH2, STING1, GBP2, NCALD, PMM1, HYCC1, PABPC3, HS3ST1, TTC12, CA3, NBPF20, CD93, SPMAP2L, SPATC1L, HLA-F, AQP4, FRMD6, ZDHHC3, SVIL, ZNF713, PSMD5, ADAMTS4, CEP128, SPRY4, C4orf54, ST8SIA1, NPY, NPIPB4, POFUT3, CCND2, CTNNAL1, SLC8A1, GPR12, CALY, CPNE8, RRAD, SLC16A14, MICA, ABCG2, FAM86B2, VAX2, ATP8A2, PCDHGA10, QPCT, CD82, RAB6D, ZFHX3, ACER3, KCNIP3, DDX60L, SCAND3, ARHGAP28, NALF1, DNAJC15, AMER3, KLRG2, LRRC37A2, GPR37L1, ADGRL2, HK2, SYTL1, ENPP2, PCK2, OSGIN1, SH3RF3, CENPU, PLCB2, NPY5R, SOCS2, ADGRG3, GTF2H2, DOP1B, CFAP74, ZDHHC14, CLMB, CIMIP6, TAL2, DRAM2, RASGEF1C, GLG1, BMP3, LHFPL6, XRRA1, LUM, RNF227, C2orf72, ESYT2, ZNF273, LRRC4C, CALML6, SHTN1, GTF2IRD2, BEAN1, SLC35G6, RAD51AP1, GHR, TRIM45, TES, SH2D6, ATXN1, SLC16A8, HTRA3, KEL, TM6SF2, STYXL1, LIN7A, TDRD12, NKAIN1, AKAP7, TAF4B, MARCHF4, HLA-A, UBE2E3, KCNMB1, CYP2E1, GSTO1, CBR1, MRPL35, ACSS1, CCT8, NECTIN3, ARSI, CD59, MAL2, PIWIL2, PILRB, MAP3K21, TRPA1, CHL1, DOCK9, NRBF2, ACVR2A, GREM1, C19orf53, EPAS1, CENPW, SYCE1, SGSM2, SLC13A5, S100A6, HLA-C, SPATA6L, ST3GAL6, SOX10, AFAP1L1, ZNF385D, ELF3, ZNF419, FARP1, PDXDC1, RBBP9, PCDHA9, SH3D19, DNAH5, PSPH, RIPPLY2, SGCD, ATP1B1, GOLGA6L9, F2RL1, KIF6, PAX3, TRANK1, BTN3A2, TRMT9B, CORO7, ATP23, NR1I2, LHX5, GOLIM4, NAPRT, PRSS23, ADGRG6, GSTM5, NLRP3, FTCD, JADE2, KCND2, SCN1A, CAPN9, SLC25A10

Column: NIHMS1694740-supplement-Supplementary_Tables.xlsx-Supplementary_Table_4-gene_name
Caption: 44,729 peaks with greater accessibility in neurons than progenitors (neuron peaks; FDR < 0.05; **Supplementary Table 1**)
Genes (743): CDH8, ATP23, BTN3A2, ADGRL2, RBM47, FABP7, BTBD8, ODAD1, MAL2, CCDC175, ZNF493, CLEC2L, VWA7, NPY1R, CCT8, FLRT2, TSPAN12, GBP5, ADH5, ZNF419, FZD7, F2RL1, INPP4B, PMM1, SYCE1, GFPT2, GALNT13, HAS2, SLC22A23, UBASH3B, FADS3, LRRC37A2, RNF39, MRPL35, CALML6, TRIP4, TBX18, CLEC18B, HSD17B14, IAH1, BMAL1, CCDC170, STING1, KEL, LDHAL6A, AKAP7, CENPU, FOXD4L1, WBP2NL, RASSF10, EGF, QPCT, CHST8, ZNF334, TMEM116, KIAA1143, RPS11, SHISA4, FAM171B, TSPAN1, HTRA3, UBE2E3, CLMB, KIF6, CAPN9, LTBP1, NWD2, PRKCE, NOXRED1, KIAA0040, FRMD6, CFAP74, TAF4B, DNAJC12, TIMP3, KCNIP3, SIRT5, TTC23L, FSTL4, ZNG1A, MRI1, VAX2, DCT, TAS2R13, HS3ST1, GPATCH2L, CORO7, CCDC152, FGF1, GPR12, SYTL3, PICK1, ZNG1B, GLIPR2, NBPF3, CLVS1, DBX2, SLC7A2, MAP3K21, FBXO7, CCNA1, POU5F1B, B4GALT3, NCALD, VWA3A, SH3PXD2A, LACTB, ROBO2, NBPF20, C1QA, SLC60A1, LRRC4C, TM6SF2, GPNMB, ACVR2A, ATP1B1, NDST4, PCK2, DPEP1, CTNNAL1, MROH6, GAB2, CDH7, PDE5A, PCOLCE, MLIP, RNF17, ATXN1, TIMM10, ITPRIP, POLR1A, GHR, EPHA5, HLF, RAB6C, EN2, CAVIN4, SYN3, PCDHGA10, PROCA1, TNN, DHRS4, CNR1, SLC35E2B, C19orf53, ADAM33, DDC, USH2A, BEAN1, ESYT2, NSF, GATA2, POSTN, NAAA, LCLAT1, TNFRSF14, DECR1, RASGEF1B, MAP1LC3C, PSMD5, PXYLP1, SRA1, HLA-DPB1, NPIPB3, H1-0, DDX60L, PPIC, FBXO39, TDRD6, PCDH7, NR1I2, SPINK2, SLC43A1, RBBP9, NRBF2, PCDH18, TAS2R19, DMC1, SLC6A11, NDUFS2, PPP1R14C, MGAM, AJAP1, HSPA12B, LHFPL6, SULF1, CIMIP6, RASGEF1C, CCNP, KLF15, KLHL29, CALB1, PGM2, FTCD, RASGRP3, LRRC53, PLAU, ADGRG6, DCLK1, PLOD2, MTHFS, RIPPLY2, RNF227, UCP2, ALDH8A1, RNF175, ENO4, TLX3, ADGRG3, PLGLB1, GPC1, SLC2A9, TRIM24, NMRAL1, GREM1, SOX10, NPIPA5, NANOS1, BMP3, DAB1, CENPW, RAB6D, STYXL1, CNTN4, CCDC74A, TAS2R9, DLGAP1, GTF2IRD2, CRTAC1, DBP, STIM1, CEP128, TRPC3, ACSS3, SP140L, LRRC3, HPGD, PTH2R, RTP5, OSBPL1A, C16orf96, NPIPB4, ABCC8, PTER, C2, NFASC, SH3RF3, SFRP4, MAPK15, PDXDC1, DNAH5, ZNF273, GADD45B, DRICH1, NMRK1, SLC24A3, CDO1, PRR4, HLA-DOA, CYP2E1, UNC5D, GOLGA6L9, KCND2, SIK1, DIRAS3, CDH22, TMEM200C, CAPG, LTBP2, ATP10B, NBEA, LHX5, LYPD6, PPP2R5D, NRP1, FGF14, IGFBPL1, KANK1, ZNF385D, SLC7A11, WIPF3, PDK4, HS3ST3A1, PKD2, PLD5, ADAMTS17, SYT1, PLCG2, TTF2, ETV3, ARHGAP28, RPL22L1, IRGM, SLC25A10, AQP4, LRATD1, CNN2, BDH1, EFCAB13, NPR2, CBR1, TYW1B, PPP4R4, JADE2, ABCA1, TAS2R50, VSTM2B, SH3TC2, SCN1A, SMPDL3B, NUTM2B, CD9, COL24A1, PSPH, PLCB2, STK31, MTNR1B, INF2, ZMAT4, PALMD, LAMB4, ZNF521, LDHC, TCIM, LY6G5C, PDZRN4, PABPN1L, PGAP1, GTF2H5, PTPRM, GPAT3, TPD52L1, LAT2, LGI2, HAPLN3, ADAMTS12, LAMB3, ZNF423, DNAH11, PRSS23, TTC27, EML6, ATAD3C, TAS2R43, SYTL1, ADAMTS4, NELL1, GPR180, C1QC, IMMT, KCNMB1, ATP8A2, MAFF, SCAND3, HLA-F, TRPM3, REST, FBLN2, CARNMT1, LRRIQ1, IL17RD, SLC13A5, SOX30, ST8SIA1, ANG, CCND2, GABRG1, FOXF2, NIPSNAP3B, CD93, DOCK10, TMEM70, TRANK1, LGALS1, TSHR, DPY30, BCAS1, SLC9C1, PIK3R4, DCC, PRSS12, CTXND1, GRIN2D, DOCK9, CPNE9, C2orf66, PLK2, THNSL2, RHPN2, THY1, SH2D6, SORCS1, ESRRB, REC8, FAM43A, TAS2R46, NKAIN1, SGIP1, SPATA6L, DHRS4L2, ATIC, TPM2, ITLN2, ACTA2, LIN7A, RFPL1, FHIP1A, KCNIP1, TTC23, LYN, TDRD12, ZSWIM2, CDS2, RAD51AP1, CSNK2A3, TRIB3, MICALL1, DND1, CAPN8, NPY5R, MGMT, CNTNAP5, ZNF525, NFATC4, ZFAND2A, CAST, ULBP3, PAX3, VIPR2, IGFBP7, LOXL2, RNASEL, FCER1G, TAS2R20, FARP1, KCNQ3, KYAT3, SGSM2, ARL17B, CALCRL, MMP14, ZNF713, EXOSC7, SLC26A7, GSTM1, FAM86B2, GPR88, ZP3, ZNF385C, TNFSF18, NDNF, TAS2R14, LRFN5, PRH1, GPR75, ST3GAL6, CCDC80, XRRA1, GNG12, TECTB, TRPA1, IER5L, RALGPS2, PLCH2, DMRT3, GPR37L1, SGCD, MAMSTR, SLC22A15, LRRCC1, SLC16A8, MMRN2, DGKI, ARAP3, PIWIL2, ARSI, HLA-A, PAOX, SHB, FAM221A, TAS2R31, ZSCAN12, SVIL, RNF19A, LONRF1, GSTM5, COG6, DNAJB4, CPT1C, LMCD1, STON2, CDK11A, ALKAL2, MUC20, CD200, SETD9, THSD7A, STAT6, RMDN1, KIT, DGKB, NAPRT, ZFP30, SERPINB9, SALL1, CDH13, ENPP2, PILRB, SLC6A15, EDNRB, RWDD2B, TRPM6, CLDN4, SLC8A1, HLA-C, KCNH7, CFAP91, FOXD2, GUF1, CRISPLD2, DNAJC15, SCART1, ACSS1, MPEG1, MCTP2, CHAT, ZDHHC3, SLCO1A2, POFUT3, CYB5A, HLA-DPA1, FRMPD1, NPIPB5, S100A13, P2RY1, DPP6, DSCAM, MTTP, ABCD4, NBEAL2, SYNPO2, CCIN, KCNAB1, CCL28, CRH, CDH4, FBXL8, GABRP, PRR16, XKR5, PPEF2, GBP2, EPAS1, SLC6A5, MTHFD2, KCNC2, OSGIN1, RNASE1, LUM, CDK18, KRTCAP2, ACER3, GSTO1, ANKRD18A, AK3, SPMAP2L, ADAMTS1, ONECUT2, KRT81, HYCC1, PPARGC1B, MICA, KLRG2, FSTL5, CDCA5, SPATC1L, VCAN, SERTM1, BRINP3, CIPC, SHISA8, DUSP10, SCRT2, BDNF, STT3B, CFAP70, SCN9A, FAH, RPGRIP1, ALDH1L1, LRRC37A, HK2, SHTN1, ETFDH, SERF1A, RALYL, ANKDD1A, ARHGEF17, TES, NPY, SLC35F3, STX3, DNAJC8, ZDHHC14, CD82, ACCS, SMIM3, EPDR1, PACRG, SLC7A8, GTF2H2, CMTM3, C2orf72, CA3, DRAM2, TRIOBP, MICB, CD163L1, NECTIN3, AFAP1L1, TNFRSF1B, IMMP2L, TRPM8, IFIT5, ANGPTL1, PCDHA9, IPCEF1, GOLIM4, FOXD4, IL7R, LAMC2, KCNN3, RGS8, GLG1, PLCH1, ID2, GADL1, RPRM, CALY, CDKN2A, SPP1, NRCAM, ZFHX3, LURAP1, ECRG4, ZFP57, SH3D19, CAV2, CHST9, ANKRD33B, LRIF1, TAL2, CEMIP, SIL1, GPR63, SLC16A14, LRRC61, GALNT18, SLC38A8, NELL2, SFRP2, PYGB, GPR52, ADAMTS5, LYPD6B, ABCG2, IFIT1, CNKSR3, MMP23B, CHN1, XAF1, ARL17A, ASAH2, IL33, PABPC3, SLC26A4, ANXA1, SOCS2, KANSL1, ATP2C2, TAFA1, PAQR5, GCG, ANO5, C11orf87, ZNF208, BATF2, RRAD, AMER3, SLCO4C1, MYRFL, FAM194C, NLRP3, CRYZL2P-SEC16B, CFAP68, EFS, ELF3, TRMT9B, GABRB2, NPNT, NALF1, CEP162, SDC2, CHL1, DOP1B, GLIS1, GALNT9, DNAJA3, NAALAD2, MTUS1, TTC12, MFGE8, OSBP, S100A6, SSTR1, ZNF257, MIPEP, SPRY4, SLC35G6, CACNG4, MYOM1, CCDC92B, SORBS2, FAM228B, JAKMIP1, TRIM45, FCGBP, FAM90A1, GRM7, CPNE8, MEIOC, CNTNAP3, AHNAK, CD59, CFAP251, NKX2-2, PRIMA1, ZNF514, RIN2, TMEM233, PLPP3, LINGO2, EPHX4

Column: NIHMS1694740-supplement-Supplementary_Tables.xlsx-Supplementary_Table_5-e_Gene; NIHMS1694740-supplement-Supplementary_Tables.xlsx-Supplementary_Table_5-gene_name
Caption: 44,729 peaks with greater accessibility in neurons than progenitors (neuron peaks; FDR < 0.05; **Supplementary Table 1**)
Genes (147): GPR39, SORBS2, NRCAM, DHRS4, FUT9, LRFN5, JAM2, CDIP1, DPEP1, PTER, ZDHHC3, CFAP251, GABRP, IMMT, GPR180, ANAPC13, CENPW, LONRF1, EPDR1, LRRC37A, ZSCAN12, PROCA1, MRPL35, LMCD1, CD82, EPHX4, SPINK2, MTA3, ZNG1B, PYGB, CLDN12, THNSL2, PXYLP1, ARL8A, MTTP, CNKSR3, VAT1, MRPL39, TRMT9B, PGAP1, INPP4B, NPY1R, POLE4, DR1, RWDD2B, PIK3R4, NAPRT, SPATA6L, CNTN4, HNRNPA1L2, FAM221A, FGF1, NMRAL1, PPIC, ZDHHC14, SLC26A7, CDH4, HSD17B4, KCNMB1, PSTPIP2, MTUS1, AMACR, CENPK, LHFPL6, POFUT3, WNT16, ATIC, GAB2, DHRS4L2, SPPL2C, PGM2, ITLN2, LIN7A, GUF1, XXYLT1, GLG1, DIRAS3, MZT2A, ADH5, CERS6, ACSS3, TAF1C, KANSL1, ETFDH, ZFP30, ABCD4, NBPF3, NRBF2, DNAJC15, RIPPLY2, FAM43A, EXOSC7, NAAA, LRRC37A2, NANOS1, LANCL2, KTN1, HLA-F, ABCA1, TDRD6, GADL1, LGALS1, RNF19A, KCNN3, GNG12, TTC23, RBBP9, ANKRD18A, APC, HYCC1, XAF1, GPC1, VRK3, POSTN, NPY5R, PLK2, ACCS, ADH4, NECTIN3, STK31, ATP1B1, ULBP3, SLC36A1, DNAJC12, FAM171B, CCDC163, PSMD5, ITPRIP, ACVR2A, DNAJC8, RMDN1, ZNF334, COG6, CYB5A, LACTB, SLC25A27, KCNIP1, CLDN20, SIRT5, FOXD2, SGIP1, IFIT1, PRKCE, PTPRM, ACER3, SETD9, ATXN1

Column: NIHMS1694740-supplement-Supplementary_Tables.xlsx-Supplementary_Table_7-geneSymbol
Caption: 44,729 peaks with greater accessibility in neurons than progenitors (neuron peaks; FDR < 0.05; **Supplementary Table 1**)
Genes (321): GSC, DUX4, KLF16, RXRG, ZBTB18, POU4F1, FOXI1, TBX2, ONECUT1, PAX3, TBXT, CENPB, ESR2, FOXD2, TBX20, ZNF263, POU4F3, MAFF, BHLHE22, RUNX2, IRF2, NR2C2, NR3C2, MGA, NFKB2, ZBTB7C, FOXF2, LHX6, MEF2A, TCF7L2, HOXA5, MEIS2, TFCP2, ETS1, NFAT5, OTX1, HES5, SCRT2, POU6F1, PKNOX1, IRF1, MEF2C, ETV2, TP53, HNF1B, NEUROG2, GMEB2, NKX6-2, POU5F1B, MTF1, MYBL2, RARA, TEAD1, FOXA1, YY1, HOXA10, CEBPE, JUND, GCM1, CDX2, LIN54, KLF13, CREB3, HOXC12, PAX7, RXRB, SRY, EHF, TFAP4, RFX3, FOXD1, CUX2, LMX1B, VAX2, TBR1, PAX4, HOXD13, SPDEF, GLIS3, TEAD4, MEIS3, PHOX2A, ELF5, HOXD11, PLAG1, FOXO4, FLI1, SOX21, PAX9, TBX1, GATA3, GLIS1, ZBTB7B, TBX19, FOXC2, KLF5, HNF4G, MLX, LEF1, E2F1, FOXC1, SREBF1, ELK1, NKX3-2, BCL6B, HOXA13, OLIG1, EMX2, NOTO, NFYB, POU1F1, FIGLA, ZEB1, ERG, POU3F4, JUNB, TFAP2C, CREB1, DMRT3, BARHL2, CEBPG, SP8, CEBPD, RFX2, RORA, SOX9, SREBF2, POU2F1, CEBPB, INSM1, PKNOX2, HOXB13, ZBTB33, TBX4, FOS, ELK4, E2F4, HNF4A, ELF3, E2F6, HSF2, GLI2, GATA2, POU3F3, NKX2-3, ZIC3, HSF4, ZNF143, MEF2D, EGR3, HMBOX1, ELF4, TGIF1, GLIS2, SOX4, RREB1, MAX, EGR2, MAFK, HOXC10, ZBED1, FOXH1, HOXC13, TFAP2B, NR2F1, SPIC, NFE2, TFEB, DUXA, MEF2B, GABPA, SP2, SP1, NFATC2, XBP1, OLIG3, TCF3, PPARG, ESRRA, TGIF2, RELA, PRDM1, VSX1, YY2, THAP1, MYF6, HOXC11, LBX2, GCM2, NHLH1, FOXP2, EGR1, TFE3, ESR1, ELF1, FOXP3, USF2, HEY1, FOXG1, RFX4, SCRT1, ERF, POU3F2, ZIC1, SP3, ETV5, SP4, ZNF410, CDX1, CLOCK, VSX2, NFKB1, ELK3, GRHL1, IRF8, ETV3, ATF7, RFX5, NR3C1, IRF9, ONECUT2, MLXIPL, HINFP, REST, POU3F1, CUX1, FOXO3, EBF1, AR, SOX8, ID4, MSC, ETV4, LHX2, EOMES, NFYA, CTCF, JUN, HIC2, MAFG, BATF3, PROP1, USF1, CREB3L1, TBX15, MEOX2, ATF4, ETV6, NFATC3, JDP2, TFAP2A, HNF1A, SPI1, IRF7, PAX5, FOXO6, ONECUT3, BHLHE41, HSF1, FOXL1, ESRRB, TCF4, NRL, PBX1, E2F8, ZNF740, E2F7, NKX6-1, NR4A2, NFIL3, NKX2-8, FOXB1, MYBL1, PROX1, TFEC, LBX1, OLIG2, TEAD3, TP73, PAX1, FOXP1, STAT1, POU4F2, KLF14, HOXD12, NFE2L2, FOSL1, CEBPA, TP63, MEOX1, VENTX, SMAD3, BHLHE40, NRF1, NEUROD2, POU6F2, FEV, MNX1, POU2F2, RUNX1, SRF, FOSL2, HLF, REL, E2F3, HEY2, TEF, EGR4, DBP, ZIC4, RUNX3, ETV1, MSX2, ZBTB7A, TBX21, HES7, TBX5, LMX1A, STAT3, BHLHE23, E2F2

Column: NIHMS1694740-supplement-Supplementary_Tables.xlsx-Supplementary_Table_8-Closest_Gene_locus
Caption: 44,729 peaks with greater accessibility in neurons than progenitors (neuron peaks; FDR < 0.05; **Supplementary Table 1**)
Genes (22): GRIN2A, LRFN5, STK38L, TET2, STAB2, DCC, NRBF2, GATB, SATB2, KANSL1, FADS2, HEY2, GULP1, CENPW, SNCA, RFTN2, H4C8, FAT3, TMX2, VPS41, RABGAP1L, SHTN1

Column: NIHMS1694740-supplement-Supplementary_Tables.xlsx-Supplementary_Table_9-Closest_gene_locus
Caption: 44,729 peaks with greater accessibility in neurons than progenitors (neuron peaks; FDR < 0.05; **Supplementary Table 1**)
Genes (65): ATP5MC1, RFTN2, CALCRL, KALRN, DPYSL5, ANKRD44, TMEM245, SEMA6D, FNBP4, ADD3, ACTR5, HEY2, NAGA, TSKU, TTLL11, AP3B2, CENPW, NRDC, PRRC2A, ZSCAN23, TUFM, FADS2, ZNF391, FPGT, CCHCR1, MSL2, ARB2A, RASL11B, PIK3C2B, ABITRAM, STX4, CENPM, OR2I1, NOP14, SNCA, PAX6, CLU, GRIN2A, SCARB2, SPATS2L, REEP3, SATB2, L3HYPDH, SLC39A13, FNIP2, UBE2Z, BCAP29, HLA-B, ZNF165, MCM9, ASF1A, LRFN5, KANSL1, FBXL7, RGL2, MAML3, RAB11A, BIN1, CSE1L, DPP4, CTTNBP2, SETD9, TRAIP, CD248, SND1
